Source: Rummagene, which extracts columns of genes from supplementary tables. Genes are given as human symbols even where the study used another organism, and not in the table's order.

Genes (8): BIRC2 CYLD HGF MLKL RIPK1 RIPK3 TNF TNFAIP3
Column: 41419_2025_8054_MOESM10_ESM.xlsx-Tabelle1-Name

Paper: PMC12537949
